Paper: PMC13430725
Gene lists read by software from the paper's tables and supplementary files (Rummagene). Names were converted to human gene symbols, whatever the organism studied; row order is not kept.

Column: RA-OLF-D6RA05455B-s001.pdf-8-Gene_Id; RA-OLF-D6RA05455B-s001.pdf-8-Symbol; RA-016-D6RA05455B-s001.pdf-8-Gene_Id; RA-016-D6RA05455B-s001.pdf-8-Symbol
Genes (7): CSNK2A2, FLT1, CDK2, AURKA, ESR1, BRAF, ERBB2
